Paper: PMC13639171
Source: Rummagene, which extracts columns of genes from supplementary tables. Genes are given as human symbols even where the study used another organism, and not in the table's order.

Column: mmc6.csv--Gene
Genes (1846): IGSF8, TM9SF1, B3GLCT, RPS8, SLC5A9, PRSS41, LRRN2, LGALS1, SUN1, DMXL1, PAG1, CD47, FRRS1, APEX1, HMGN1, NOTCH2, PLCXD1, CFHR3, SAXO2, ERCC6, ZC3H4, PTMS, VIM, VCL, SURF4, HNRNPC, MICALL2, PTPRK, FN1, ENO1, MATK, PTPRS, PTPA, PTPRU, EIF3I, ABCC6, PAPOLG, TAS2R38, NCOA3, PTCHD3, ITGAE, EMC6, FEN1, VCP, SOWAHB, CREG1, IKBKE, PDAP1, ITPRIP, CLPTM1, SEC61B, ARPC1B, RPS15A, LEMD2, DYRK1A, OTOF, FAT4, GLMP, PLXNB2, CAVIN1, LUM, TOR1B, ZYX, P4HTM, MUC12, ARSK, TASOR, UBE2E3, HEG1, HMGCR, MTOR, SCN8A, TSPAN3, ALDOA, TFPI2, PRKCSH, DISP1, FBXO28, GRIK5, TRH, FLNA, MMS19, RPS12, FAT1, RASSF4, EIF4H, PHB2, PIK3C2A, PSMA6, ASPH, MYO6, AXIN2, GIT1, RPL7, DENND4B, H2BC12, LRRIQ3, SVIL, PAFAH1B1, HMCN1, ESAM, GBA1, CHSY1, CHST8, QARS1, APOD, NME2, HS6ST2, BTD, CACNA2D1, LRP1, TMEM9, DDX3X, SIAE, OSTM1, ERH, RIPOR2, LRFN4, CNBP, LRFN5, TM9SF3, GALNS, G3BP1, LRRD1, LRP2, GLB1L3, ANPEP, TIPARP, GEMIN2, TRIM28, C2, MBTPS1, ATF6, VAT1, FSIP2, SLC1A5, THY1, METTL9, ALMS1, SYCP2L, SLC39A14, CERS6, IL6ST, PGK1, DYNC1LI2, GNAZ, EPM2A, PXMP4, UBE2L3, CDY1, CETN1, DDX54, ADAM17, TRIO, EPHB4, ACE, PFDN2, SEPTIN7, CFHR4, CD55, NCAM2, PPIC, CFAP65, LMNB1, RPL17, GNPTAB, FAU, SCARB1, P4HB, EDEM3, PDGFRL, TMEM131L, GORASP2, RAG1, PHC1, METTL24, PRICKLE2, RIBC1, CCDC144A, TTC5, PLA2G4A, EIF5, SEC61A1, COL12A1, SLC38A6, TALDO1, EMD, H2AB2, HSPE1, LCT, HNRNPK, HNRNPH3, GRIK3, SCYL3, HLA-B, PLBD1, RTP3, MPZL1, H1-3, COL11A1, APOBEC3H, CCAR2, UBB, RPL11, PCYOX1, NAPA, CD63, MEGF6, OPN1SW, ACTC1, ATP6V0A2, ZNRF3, RGMB, TRIM9, PIGS, ACAP2, EIF6, CFAP251, ADAMTSL3, PRDX5, RNF13, FKBP10, NACA, TMEM248, YARS1, OTOG, GNS, CCDC80, GOLGA4, TMEM14C, FAH, RNF17, YWHAG, GSTP1, KLK2, FREM2, SYPL1, PIGT, GPR107, GRSF1, UGGT2, PACC1, NARS1, USP14, COLEC12, CPA4, GGH, MOXD1, CNTNAP2, PLD3, MT-ATP8, SARNP, IGFBP3, PDGFC, LPGAT1, POLR2D, NHLRC3, TXNDC11, ARPC4, DPYSL2, NCOR1, CD14, B3GNT2, ARHGEF7, RPL4, YBX1, SCARB2, SLC9A1, SLC22A12, H1-2, EMCN, ARF4, RPN2, FSHR, TACC3, MEGF9, RPL23, SF3B1, CACNG4, TMED9, SCARA3, MT-CO2, FUT1, LIMS2, LAMA5, PPT2, CACHD1, EIF2S1, PSAT1, APMAP, CERCAM, ADAM12, TPO, SLC27A6, CCN3, LY96, PRSS12, ATRAID, SYT3, TNFSF13, MAGT1, HSPA8, PABPC3, KLK5, GPRASP1, GLO1, SPAG8, HNRNPH1, HSPA1A, NCEH1, SRSF1, CORO1C, RPS3A, EEF1G, SLCO5A1, SLC12A4, FUCA2, PCGF5, P2RX4, MATN2, LOXL3, GPR84, EIF4A1, RTN4, QSOX2, PPM1F, LRP11, MYOM3, SOD1, CDH23, PIBF1, STMN1, CDH2, ANGEL1, PTGER3, SPEN, DTHD1, BSCL2, SMCHD1, PTMA, CREB3L2, COL5A2, CDH19, TPBGL, NASP, PSMD6, KHDRBS2, MYOF, CCT4, NDRG2, CT45A6, NOTCH2NLR, ADGRL2, SLC25A3, ITGA2, DCN, TUBB4B, ARPC1A, PLXNA3, NFATC3, PRPF19, HSPA13, ECE1, MUC16, ATXN7L1, TTC17, MARCKS, FCGBP, GDF15, PRKDC, S100A11, SEMA7A, MAP1B, TCF15, CLCA2, PAICS, P3H1, NEU3, DARS1, IL17RA, CHST12, TLK1, B3GALT1, CCDC126, ROR2, SIL1, SLFN13, ITGA11, TIMP1, HNRNPA1, M6PR, EIF2B3, COL4A6, TRIP10, FAM219A, LMF2, CPQ, ACP7, HSPA9, MS4A6E, CTSB, RANBP1, LRP10, APLP2, COL16A1, C4orf54, C5orf15, SGCB, PHOX2B, EPHA2, SLC33A1, DDX5, CSRP1, PRPS2, APOB, COPB2, PKP2, CD276, CRBN, ADAMTS2, NEU1, ERGIC2, GLCCI1, DPP4, HIVEP3, STT3A, DSC3, PLXNA2, ZNF469, POMK, TCP1, E2F8, CCT8, PPP1CC, RPS13, MCOLN2, APP, GGCX, HPRT1, RPS25, SRSF7, SGCE, NRCAM, CERS2, ZFYVE26, RHBDF2, WSCD1, GREM1, CACNG5, VSTM5, PRSS36, AXL, XRCC6, ZFHX3, EXPH5, ATE1, TRIM47, AFF2, ANXA7, CHPF2, ICAM5, RHOC, CSE1L, ACO2, TRIM6, TXNDC16, SPINT2, TPM4, EMP3, ASAH1, KIAA1217, PRDM16, SV2A, VSIG10, CLTA, TENM4, TP53, PALLD, TUB, PZP, PTPN14, IMPDH1, EXOC4, ICAM2, RAN, CCDC6, FBXW2, BBS12, PI16, SPPL2A, CD274, ALYREF, TKT, DDOST, PIGN, FLT4, CCT3, IRS4, PDIK1L, POGLUT1, TNRC6C, MGAM2, NPM1, TXNRD1, RPL37A, SCARA5, NOL9, SNRPD1, GRIN1, GLIPR1, YWHAB, TSN, SARS1, LIFR, SVEP1, LOXHD1, CKAP4, BST1, CBR1, SACK1D, SLC18A3, GRIN2C, FANCM, EIF2S2, PPP1CA, ATP6V0E1, RPSA, RPS23, TFDP1, CLPTM1L, NTRK3, POSTN, STIM1, ZNF608, SGTA, IMPDH2, TUBA1B, BTBD17, TGOLN2, SORT1, CMTR2, ANKH, MIF, HEPHL1, ATP6V1A, GNAS, GATAD2B, FTL, RPS16, HEXB, TAGLN, COLGALT1, SMARCA4, ERP29, OR5J2, IGF2R, LRRC37B, ANXA6, CTNND2, HTRA2, DERPC, BLNK, TCTN1, SLC44A1, SNRPD3, MICA, FNDC4, RBM28, ELOVL4, ANO6, RPL23A, FSTL1, POLR3A, UAP1, NTN4, IL36R, TMEM258, SMPDL3A, MIER1, MTSS1, TMEM87A, FAM234A, PROCR, SRSF4, CNTN4, B4GALNT4, CEP162, AQP12A, PCSK9, CHCT1, CYCS, ADAMTS4, P4HA2, HLA-C, JAM3, TRPC4, ITGAL, AHSG, TENM2, VCAN, CNN2, ELOVL6, WIPI2, HNRNPD, ARPC5, COL15A1, LMAN2, GJB2, CDC50B, RNF168, CALR, RPN1, CHRNB3, ZMYND8, DDX17, SLC44A2, CERS5, CCT7, BAZ2A, ABCA13, LNPEP, HNRNPF, BAIAP2L1, ARMC1, EMC10, PRRC2B, CCDC134, PDCD1LG2, CNOT4, STXBP4, ABHD12, GSN, TPM3, LRRC7, EBP, POMT1, GAL3ST3, ZBTB47, GOLIM4, KRT2, LOXL2, MYLK, ATP6V0C, PAMR1, VWA8, KMT2B, CAV1, NAPG, CDH12, THBS3, TWSG1, RPL8, VSIR, DDX50, ILF3, MEGF8, PNPT1, PRB3, ARHGEF17, A2M, DYNC2H1, RTBDN, LY6K, IP6K2, OR2A25, EZR, INIP, MORC1, FBN2, CIROP, LGMN, LIPM, TP53BP1, ANXA2, ACLY, CBLN2, SERPINA2, POFUT3, COL4A5, GAS6, LRRC8C, KDELR2, ANXA5, HMGB1, COL18A1, NPY4R2, WNT5A, GLIS3, CPE, LZIC, ATP5F1B, SPTB, NAV1, KRT18, THBS2, TUBGCP6, MRC2, FSD2, CHD8, UQCRQ, EGF, ITGA5, KRTAP25-1, PRMT1, P3H3, CFL1, HGSNAT, P3H4, QSOX1, HNRNPA2B1, DHX37, GAA, CYB5R3, RPL26, NPC1, B4GAT1, TMSB10, NRP1, ATP13A3, CPAMD8, POMT2, STT3B, INCENP, H6PD, LARP6, WDR64, TPI1, NAGA, MYO7A, GPAA1, UBE2K, IGSF10, COL5A1, ACSS2, PRR33, RAD23B, TMEM106C, CASKIN1, ATP2A2, SH3BGRL3, ZGRF1, TSFM, TLK2, RPL35, PXDN, LRRC55, HEY2, HYAL1, MYO5A, SLC12A5, ITGA1, BSN, CAPNS1, RBMX, MCOLN1, EEF2, BCHE, PGAP4, MAP3K7, TNC, RBSN, SND1, MAPT, CTPS1, ANKRD27, NID2, ITGAV, SSR3, SYNCRIP, ADNP2, GTF2E1, MAK, PCYOX1L, P2RX7, PPP6R3, FGF9, TXN, RTN4RL2, PDE4D, KIF12, TCF7L2, PDLIM5, IGSF21, PBXIP1, HSP90AB1, CCT2, PCDH18, PPIB, EGR2, GNAI3, FICD, HNRNPM, ENTPD2, GPR37, CIITA, PTGFRN, CUBN, RB1, ITGB7, CCNI2, RTN3, PRNP, CDC37, ACP2, RIPOR3, EIF4B, MCM2, STAG1, MC2R, FDPS, MACF1, BLTP1, RPL36, NOM1, PFKP, CTSA, EGFR, CRIM1, NCK2, ATG9A, BCL9, CRYBG1, GXYLT1, FGFRL1, PKD2, ATF7IP, TNKS2, PLXND1, RPL22, VTN, TRPM6, SELENON, PON2, F3, TMX3, DGAT1, ODAD2, DSG1, PSMA7, PCDHB6, ISOC2, R3HDML, PDSS1, ARHGAP15, TUBB6, IL17RC, HLA-A, CDC14B, TMED4, HMCN2, CACNA1A, MPO, CD46, FABP5, ATRN, OR4C11, NAP1L1, AREL1, IGSF1, RPL27A, SERBP1, CPM, HFE, UBTFL1, PRDX1, SBNO1, TCTN2, RPL10A, PHB1, EIF5A, TBC1D2, GRAMD4, KPNA5, MAML2, CREB3, COL6A1, SLC22A4, SLC15A4, CD163L1, OTUD7A, GPI, TMEM106A, KRT7, CFAP99, COL1A1, RPL6, KIAA1549, TAF9B, CALM1, POFUT4, BASP1, EIF1B, FAM234B, MTCL2, EXOC1, SERPINH1, PLAUR, TBCA, F8, ADAMTSL1, GPR176, KREMEN2, SLC46A1, NUDC, PLA2G15, UBR4, FGD5, PTBP1, CDH10, RPL9, GPNMB, ST13, CMYA5, FKBP9, ULBP2, ADGRA3, CCT5, RPL3, SKI, ECM1, SEMA4A, C1R, CELSR2, ITGB5, EMSY, TMEM245, MAN2A1, RACK1, CNNM4, PCDHGC3, SUMO3, NOVA1, ITGA3, GDPD2, MEIOC, FAM186B, PHGDH, SMG1, PPIA, H2AZ1, ATP7B, C2orf78, ERLIN1, PPP2R1A, DUSP21, KPNB1, RPH3A, RBBP8NL, RPL12, FBN3, MBD5, CCDC22, WFS1, RPS18, GAPDH, CDCP1, LIPG, CD68, SLC7A10, COL4A1, HAVCR2, STIP1, ART4, PTPRB, MME, ACTR1B, PSMB6, ADRA2C, HNRNPA0, SLC27A1, SIGLEC10, CFAP47, RUNX1, TENM3, DOCK1, EMC1, ALPK2, MAP4, ERO1A, HRH2, L1CAM, DPEP3, DDTL, PHLDB2, SLC25A25, FST, PEA15, AMPD1, JAGN1, FLT3, LRIG2, SUMF2, AFG2A, TEP1, NCAPH, FZD2, TFAP2D, NPTN, TMEM131, CD109, MSN, G6PD, DPH5, SLC5A2, TCEA3, AGRN, H1-10, UBE2V1, SLC7A1, FZD3, ATP5PD, GANAB, CALU, TMPO, SAP30BP, PSG4, PTK7, LMTK2, SETDB1, GFRA1, PLP2, LMNA, PRCP, SRM, EMILIN3, GPC1, RNH1, PRAMEF13, TTYH3, RFX1, SRSF3, TUBA3E, FASN, ADGRE2, RASAL2, RPL10, GABRA4, RPLP2, QPCT, CDC50A, TAF4, ACER3, PARD3, TPM1, TPD52L2, RALGAPB, CACNA1G, KLRG2, PRSS51, PODXL, DCLRE1A, PLXDC2, MAN2B1, TLN1, LAMA4, EMILIN1, COL5A3, ANAPC1, PCBP2, WDR47, C4A, USP24, HSPG2, IDS, DENND2B, S100A6, AP3B1, SLC3A2, COL7A1, MGAT4B, CEMIP, TM2D1, SYT2, UNC5A, RSL1D1, RBM14, PHAF1, ZNF880, GINM1, NONO, ADGRF4, SWT1, FMN2, MLH1, SLC30A1, IGSF22, TMEM62, CNTN5, S100A13, PDIA4, TUSC3, MT2A, ALDOC, RPS24, EIF4E2, PTPN13, FKBP4, MYBL1, DCUN1D3, RPL13A, MYADM, NAGPA, PDE4DIP, SPPL2B, HNRNPDL, PSMD11, MGAT4D, CCP110, CARHSP1, KIAA0586, BPNT2, AHCY, VAPA, SMIM41, ITGA6, RAB5A, GUSB, EPHA4, PLEKHM1, PGAP1, RTP4, UGDH, MIA3, SIRPA, FOXRED2, FRMD7, HINT3, SCAND3, P4HA1, RCN3, FMOD, SERINC3, H4C1, MFAP4, MB21D2, SUB1, NCSTN, NPTXR, INO80, NT5E, OR8K5, GRAMD1C, COA8, PYCR2, SPECC1, TBX3, ERI2, CLU, ERGIC1, DNAJB11, CD19, HACD3, RPS3, HOMEZ, IFT74, APC, CCN4, TARS1, SEL1L3, NSF, FAM124A, YIPF3, CACNA1S, MYL6, LAMB1, SORL1, LRPAP1, LTBR, DLEC1, CBLB, SEMA4B, ADAM9, BNIPL, HS6ST3, PBRM1, PLS3, HERC3, SEL1L, KIF2B, NCLN, RCN1, MAGOH, PFN2, SNAP91, SLCO1B1, HRNR, KCNQ3, TTN, ITM2B, MET, LAMB3, RBMS2, ACTN1, PTPN5, PTPRJ, WDR74, RPS17, ADAM15, THBS1, PRKG2, RPS11, TBL1X, RPL27, GLCE, HSP90B1, PCBP1, SET, LILRB2, RPL38, ARHGDIA, SUMO1, PGAM1, CPSF7, ABCA5, TMEM87B, SYT1, TUFM, PLBD2, NUFIP2, PCDH19, HSPB1, ATF6B, GOLM1, LOX, GOT1, ALCAM, MAT2A, ANGPT4, EPRS1, HSPA5, SEMA4C, LASP1, ACOD1, RPS2, TFR2, KIRREL1, TPR, ENPEP, PIEZO2, CCDC33, ABCC4, UBA1, NLRP7, ALS2CL, NEDD1, DNAJC13, DPP7, NME1, BTBD3, RPL15, TOR1AIP2, SECISBP2L, NUDT13, ROBO1, ATP5F1A, PTPN12, TES, LIMA1, MYO18B, PLOD3, TXNDC15, LAMA2, ARMCX4, ARPC3, CEP152, GAL3ST4, EEF1A1, ZC3H7B, DNAAF10, TUBGCP5, KIAA0319L, SLC2A6, MEFV, ARF3, PAPPA, MYL12B, TTPAL, PALS1, BAG5, NOX1, TNK1, NOG, NEDD8, SPTBN1, SIDT1, TNK2, LDHB, CATSPERE, TACO1, PIK3R4, CANX, TLR7, HHEX, USP39, ABCA7, LDLR, DDX39A, PSMD5, COL1A2, SRSF9, KIF4B, WDCP, FKBP14, CHRNG, TOR2A, FNDC1, VARS2, MTHFD1, GLRA2, TMEM106B, SLC39A6, BMP1, FKBP1A, NEK5, RAB2A, EFCAB14, SCAF1, CRTAP, R3HCC1L, RPL7A, FKBP7, DPY19L4, HEPH, CEMIP2, SUMF1, ACP5, BCAP31, CSF1R, AMPD2, ABL1, RPL5, OR56A3, PGD, MDH2, MAP4K4, FUBP1, LMAN2L, AGL, FAP, CLTC, KLHL1, RPS6, SART1, UCHL1, TOR3A, TMEM181, CAP1, BSG, HES1, CACUL1, MYH9, DYRK2, PPT1, PARP2, B4GALT3, B3GALT2, ANKRD18A, ATXN7L2, TMEM108, UBE2N, F2R, HERC1, LDHA, PTPRO, TMED7, DNAH7, RPS14, FTH1, SLC22A23, ITGB3, APPL1, RPL18, LCAT, ZSCAN20, ERAP2, ANKHD1, RPS7, ADAMTS16, COL28A1, CD59, ADAMTS5, NETO1, HS2ST1, MDH1, PLIN3, ATP5ME, CANT1, ACKR4, ANP32B, CARF, SGK1, IGSF6, TM2D3, RASA4B, MOGS, CAPZA1, KIF15, IFFO2, LRCH4, LIPA, RESF1, OGA, LAMP2, DNAH5, SFPQ, FLNC, FANCB, NAAA, CPAP, SRP72, FGFR1, LGALS3BP, GARS1, CTSL, ENPP2, HERC2, MSMO1, CD1A, GBE1, NAA35, SPESP1, AHNAK, MFSD8, GLG1, RPS10, MMRN1, POFUT1, HNRNPU, TMEM259, DPEP1, ARHGAP10, GAL3ST2, PLOD2, DYNC1I2, UMODL1, TMEM255A, NUP98, IL5RA, TBR1, CTTN, SELENOP, HPSE, YWHAQ, GNB3, KHSRP, SHMT2, DBR1, ARID5A, PTTG1IP, CTSD, ZNF865, SLC39A5, AEBP1, ITGA7, RPS19, PKD1L3, SOX13, CC2D1B, CELSR3, IRAG1, SPARC, VAX2, HFM1, EXTL3, RAB11A, LAMA1, HNRNPA3, EMILIN2, WDR1, RET, SLC7A8, H1-4, RAB1A, TINAG, ENAM, RALGAPA2, ZNF560, GOT2, CNN3, COL6A3, YWHAE, MMP23B, NFAT5, RPS28, DAP3, LAMC1, SUCO, DAG1, PITX3, GNG12, LRIG1, SASH1, ALB, SLC38A2, RANBP10, XDH, IL27RA, C1RL, PPP1R13B, SUN2, HMGCS1, PSMD1, ACAT2, DENND4C, NRP2, UGT2A1, FLNB, DCBLD1, YWHAH, PLEKHG3, CACNA1H, RAB7A, ICAM1, ZNF283, CNPY3, IHO1, HIGD1A, CLIC1, RPL14, CSPG4, A4GALT, EIF3A, EOGT, HSP90AA1, CNEP1R1, PSAP, RPRD2, PSMA4, SRGAP1, PHLPP1, CLN5, PRKD2, RPL30, MAN2B2, AMMECR1L, NQO1, GLB1, VDAC2, MALRD1, RNF183, RAD9A, SLC44A5, GDI2, BANF1, KAZN, RPL29, RBM8A, NOTCH1, PDIA3, CHAT, PFN1, GUCY1A2, TAS2R33, ITGB1, EIF3G, ANGPTL2, PLXNA1, TRPC3, TFRC, RPS21, UBE3B, PSME4, COL6A2, CC2D2B, CDK5RAP1, PKM, NOMO3, NEMP1, PVR, CRELD1, CHPF, ENPP5, RUVBL1, OSCAR, GNPTG, ARSB, TMSB4X, MCM3, ATP1B3, RPL13, FAT2, ABHD18, CIRBP, NUCLEOLIN, DGCR2, SERPINE1, BRPF1, CD44, ROBO3, LAMP1, VDAC1, VPS13D, EEF1B2, UQCRC1, ATL3, GOLM2, CCNI, KCMF1, UBE4A, HSPD1, TGFB1, PARP1, GGT7, RIMS1, SLC10A5, DNER, SMO, MED1, IL31RA, NECTIN1, RNASEH2B, SLC39A10, PNMA6F, SLC44A4, BTN3A3, PLCL2, HLA-E, CLIC4, POFUT2, ADAMTS15, INHBE, TNRC6A, DNAH17, PDGFRB, CD151, CYTIP, MAPKAPK3, DSG3, SLC29A1, RPS9, SCPEP1, DDX25, VPS13B, PABPC4L, PCIF1, CLDND1, PEBP1, IDUA, OR4K15, ZFYVE16, LRRC71, KRT9, DHX9, OR4E1, SENP7, TPP1, H1-5, DSEL, ACTB, CPD, CTSC, ITPR3, PTPRH, PKD1, PLOD1, ERV3-1, GALNT5, TNFRSF1A, ADAMTS12, POGLUT2, EIF3B, PLEC, NPC2, KANSL1, CATSPERB, DNAH12, MFNG, ADGRV1, USP11, TFG, TICRR, CFAP61, LRRC59, DECR2, RPL28, NCOA6, SSR1, TAGLN2, USP7, GBP3, DNASE2, OSMR, PRSS21, ATP6AP1, PHTF1, ZNF19, ANKS1B, CDYL, ACTN4, POTEE, RPLP0, ZFYVE1, EIF2AK3, PTPRM, FBLN2, LRRC70, HYOU1, BGN, LAMB2, CRELD2, ROBO2, SLC25A6, VASN, DCST1, ZC3H14, FBN1, AARS1, ABCB1, WASHC5, KRT1, SAR1A, ATP4B, CHD7, UGGT1, BAAT, PRDX6, ADCYAP1R1, DYNC1H1, USP1, BCAM, CALD1, NBL1, BTN2A1, SLC7A5, ABI3BP, MICB, MS4A1, SULF1, INTS7, GPR88, MCAM, ATXN2L, VRK2, SMARCAL1, RPL21, USH2A, TEDC2, MANF, CASP1, C1QTNF6, ATP1B1, FUT5, POGLUT3, COL4A2, TNPO1, ACTBL2, COX5A, FOXH1, CNTNAP1, MINPP1, SOCS2, KSR1, ZNF117, XRCC5, ERAP1, E2F4, ARRDC3, MAGI3, SDK2, EWSR1, PCNA, TOR1A, SSR2, ACOT12, CD164, PIEZO1, NUP42, FNIP1, SLC25A5, SGO1, NOXRED1, DAO, FH, ZNF674, MFGE8, LGALS8, IKBIP, LEMD3, IQGAP1, KCNT1, ELOB, SLC1A3, CDK9, COL9A1, RPL18A, SPTBN5, PARK7, COX5B, HYAL2, CTBP1, ADAM10, FRMPD2, ITFG1, CDC27, ARSD, GLA, GRN, DKK3, ITGA4, HNRNPL, SEMA6D, ERCC6L2, DHX15, CDH13, STS, AMIGO2, CREB3L1, HEXA, WHRN, ANXA1, ABCF2, TUBB, MXRA8, SUPT16H, NUDCD2, CCT6A, VWF, NAGLU, PDIA6, MEIOB, TRAM2, EEF1D, LDB2, PUS7L, COQ5, ADGRE5, PA2G4, GPAM, YWHAZ, CCDC141, DUOX1, TPBG, ANKRD34A, FUS, LTBP1, METTL8, EEPD1, ABTB3, H2AC4, OR14J1, EPOR, LRCH2, IL22RA1, TCEA1, MXD1, GOLGA6L4

Column: mmc8.csv--Gene
Genes (795): LIMCH1, TENM3, GLIS2, PXK, F3, PCDH7, IGDCC4, GOT2, GNPTG, HS2ST1, PGK1, MYT1L, TGM2, GREM1, UBB, CRYAB, NAGA, CASD1, SORCS1, WDR74, HSPA1A, ATP1B2, NID2, SERINC2, LNPEP, DSE, METTL9, GRIN2C, TUBG1, RPN2, RIF1, CDC50A, SGCG, ALPK1, MEGF8, HGSNAT, OGFOD3, TULP4, GOLGA5, DSG1, CEMIP, IGSF1, KSR1, EFNA5, NCOA3, CLPTM1, LGALS2, LRP8, TGFB3, ASH1L, ITGA2, PGAM2, CEP43, DSG2, PBXIP1, IL1RAPL1, MYADM, SMYD1, MYH8, BARHL1, SUCO, POGLUT3, ATG9A, NAP1L1, KATNIP, CSF1R, ARPP21, SP5, POMGNT2, CACNA1A, FLG2, FKBP10, DKK3, HSPG2, NPTXR, TOR1B, PHB2, SGCB, CYP2D6, ITGB8, SEMA5A, TLL2, GBA1, ITGA3, CREG1, ICAM1, HYOU1, SERINC3, PHTF1, EEF1A1, IL17RC, EEIG2, SCN5A, TUSC1, TAF9B, CNOT2, MYO10, KIAA0586, RET, CFAP77, MERTK, TOPBP1, MDN1, PKHD1, HLA-C, SLC35F3, PCDH20, GLA, ABCC4, GPNMB, HTR3B, COL18A1, EXPH5, EMC1, PHF21A, PCYOX1, LAYN, CFAP57, PYGB, FAT3, KIR2DL3, LRP1, SIGLEC5, OLFML2A, CLU, EZR, BARD1, PYCR2, DCBLD2, COL4A1, BCAM, CD200R1L, LAMA4, TOR3A, HEPH, KIRREL1, ITGB1, LRRN4, NEK5, POGLUT1, ERBB3, JMJD8, CPE, ELAPOR2, SMTNL1, C5orf24, KHK, ARSD, TRIO, PIGT, CEMIP2, SPPL2A, INSR, POMT1, KIAA0319, MFAP4, IL13, TMED4, YWHAG, PTTG1IP, TMEM231, LRP10, CD164, TUBA3C, FOXC1, PLXNA4, APPL1, PVR, CTSD, PPIC, TPM1, CYCS, BSG, ZC3H18, DCXR, TMEM9, SCAF1, TDRP, PTGFRN, EXTL3, SEMA4C, GGCX, LPAR4, MYL2, MDH1, SIL1, KRT2, SYCP2L, LTBP1, PARG, PTPRM, NOMO3, PGAP1, EPHB3, CPAMD8, SLC39A10, CXADR, ADGRE2, NDFIP2, CTSC, FLT4, SNRK, SLC12A6, FEM1A, H6PD, LPL, SYPL1, ADAM10, TMTC4, MYH7, GPI, SLC3A2, CNTNAP1, HNRNPUL1, AGT, PCDHB6, CENPI, IGFBP3, LGMN, VDAC2, P3H4, MDH2, OVCH1, TLR9, LMAN2L, FABP3, FKBP7, GRN, ATF6, SIRPA, PRAMEF2, ATP5F1B, CDH2, ALB, EHF, ST3GAL1, VWA5B1, PKDREJ, SLC44A2, NEU1, GPC1, DNHD1, P2RX7, P3H1, GSN, PLBD2, HEG1, RGS22, CCDC185, LAMP2, PRSS35, PXDNL, TM2D3, GABRA4, RBBP8NL, LARGE1, TNIK, PTPRH, PON2, HOXD10, GUSB, NCSTN, EEF1A2, ASPH, IGF2R, LMAN2, TMEM106B, ATG4B, FAM234A, SLC25A4, C4A, CD59, P4HA2, GRAMD1C, PPT1, DCTN1, AIFM1, P4HTM, ENTPD8, CTSB, RFX4, TOR1AIP2, ACP2, TTN, ABCD3, FKBP14, STT3B, PSAP, OBI1, CORIN, IDH2, UBR4, ERAP1, KRT10, MIA3, PRSS36, PTPRJ, RBL1, CHPF2, MYL4, ATP1B1, RB1, MUC5B, SEMA4B, RANBP10, PFKP, ASAH1, NCAM2, PARP2, GRIK1, WAC, MICALL2, BAZ2B, SGCD, GABRA1, TWSG1, MCAM, TRDN, VSIR, UGGT2, WFS1, MANBA, SPECC1L, KRT38, MRC1, MYH7B, DPYSL2, ADAM9, NIPSNAP3A, NAXD, TMEM108, COLGALT1, PPIB, CD200, ENPEP, CD274, FBN2, ATP1A3, FLNC, MARCO, ITGB5, ERGIC2, CACNA2D1, FBN3, MAN2B2, CTSA, INCENP, CLN5, ATP6AP1, LGALS3BP, NAGLU, SUMF1, SYDE2, NPHS1, UGGT1, CNPY3, HMGCR, VCAN, LRRC37B, HNRNPA1L3, IGF1R, NBPF9, MAGT1, NEXN, OLFML3, ITPR1, GDE1, TPP1, PCDH9, MBTPS1, GGT7, PARD3, PGAP3, SUCLA2, ITGA6, SIPA1L2, SGCE, GAL3ST4, BPNT2, DNAJC2, IKBIP, ASAP2, TF, GXYLT1, ATAD1, NNT, CD47, NRP1, CADM1, SPTBN1, ANKRD18B, QSOX1, CDH13, UQCRC2, CELSR2, PLXNC1, FAT4, CCN2, GAA, IDUA, LDLR, CACNA1C, ACTC1, SLIT3, GPR179, CTSL, EDEM3, SCUBE3, LOXL2, CREB3L2, CKAP4, TPRKB, SLC12A4, TM2D1, GOLM2, SLC12A7, COL6A1, TM9SF1, DPP7, TPBG, SEL1L, EIF2AK3, SLC44A1, ALCAM, LAMB2, PTPRK, RNF2, SORT1, ZNF438, LRPAP1, GLCE, TMEM245, SLC25A5, MAP9, PRDX2, ATF7IP2, TMED9, CPB2, LATS1, HEXA, CD36, ATP6V0E1, SSR2, TMEM185A, NPTN, LMF2, ATF6B, ALPK2, AGRN, RAET1E, SLC39A14, C7, PRDX1, CPQ, CADPS, CDH16, GAPDH, CTBP1, PCDHB2, CACNA2D2, TM9SF3, FICD, ITM2C, NOTCH2, ABCA7, ADAMTS19, SFRP1, APMAP, EGF, SERPINH1, PRKCSH, SORBS2, ATP5PO, MGST3, ATP5F1A, SLCO1B1, RNASEH2C, TUT7, ITGA9, OR2A25, EOGT, CALR, ERAP2, AQP1, CD276, ATP2A2, THBS1, SLCO1B3, COL4A2, ITGA2B, HERC3, CCP110, CTNS, ANKRD53, GAS6, CD151, ERBIN, ERLIN1, LAMB1, M6PR, ITGA5, IL6ST, TMEM259, GSDMD, POFUT4, RHBDF1, ANO6, COL5A1, FSTL1, NECTIN1, AHNAK, SVEP1, NUP210, SIPA1L1, FREM2, PRCP, RPLP2, PCDHB15, KRT9, TCTN3, SYT17, SUN1, NLRP4, ANKIB1, HRNR, BMP5, FH, RFPL2, PLOD1, ADAM17, ADARB1, ATXN2L, TCTN1, GAPDHS, LMNA, MYT1, MGME1, CRELD1, LGALSL, POC5, ENTPD5, CUL7, BTD, P4HA1, FADS2, GNS, ECE1, GGH, ABCA12, NAV3, MCM3AP, CRELD2, FUCA1, ITGA1, SOD3, TXNDC15, DECR1, HSPB1, ERBB4, GABBR1, COL5A2, GALC, WNT5A, CD226, TMX3, MC2R, NPC2, ADAMTS2, SIAE, GLB1, PDPR, ZNF248, HAVCR2, SUN2, WNT5B, MSMO1, LAMA2, PEG10, SMYD4, AEBP1, MCOLN1, OR8J2, DCPS, PCDHA12, ATRN, NDST2, TPI1, PIEZO1, SERPINI1, PRDM16, ITM2B, RPS11, FAM234B, ASTE1, H4C1, IDS, APC2, CERS6, PKM, PTCHD1, PCDHGB6, SCARA3, PLXNA3, DHX36, APLP2, PLD3, LAMA5, CDC50B, ANKRD50, ARSK, MPZL1, ADGRL2, SCARB2, SLC5A1, JAM3, TGIF2LY, CPD, STIM1, FZD1, XIRP2, LDB3, ADAMTSL4, CD63, TNNC1, LONRF2, MIF, CALU, ITGAV, UACA, ROR2, CNNM4, ZNF674, CCDC80, PDGFC, ZNF117, ADAMTS15, PTGDS, LAMC1, LRIG1, GALNS, RCN1, OR2A4, MAN2B1, MRC2, FFAR2, MPDZ, ARID3A, LRIG2, DCHS1, LIPA, LRIF1, KIAA0319L, USP28, GDF7, FAT1, ZFHX2, ACTRT2, ADGRA3, ACTN2, LTBP3, ABCB7, A2M, COLGALT2, MAP3K7, TMEM132B, TMEM131L, RPN1, VTN, AREL1, THSD4, NAAA, FRAS1, RELN, NUFIP2, RBFOX3, ZFAND6, HEXB, EPB41L3, FKBP9, PPP2R3A, ARSB, TMEM131, MAP4K4, MYO18B, HADH, ELOVL4, NHLRC3, ADAMTS9, DSC2, CLPTM1L, NCOA2, COL16A1, WDR87, GRIN2B, PIGS, UNC45B, CYP3A5, USP24, SYCP2, PLXNA1, ERO1A, MYBPC3, DNASE2, CADM4, LRIT1, SYNM, TAS1R2, ATP1B3, DAG1, ENO3, SSR1, EDNRA, CHEK2, ADAM23, PCDHB14, PKD1, ATP5ME, PIGN, ADAMTS20, RMI1, HRC, KRT1, HSP90B1, CCDC22, PLXNB1, DNAJB11, ZNF865, STT3A, ANO3, PPP4C, RAPGEF2, FUCA2, ERBB2, SGSH, CACHD1, TTC17, PFN4, CNN3, EMILIN2, PLOD2, SLC36A1, CPVL, CDKL2, NCLN, GYG1, PLBD1, HSPB7, KDM4F, MASP1, COL6A2, SUSD2, OSTM1, PLOD3, HECTD4, TMEM256, MFGE8, TSPAN3, MINPP1, CRTAP, PCDHB8, PKD2, TFRC, PLA2G15, PTK7, RUNDC3B, LEMD2, NCAM1, AKAP7, EMC10, ITGA7, CELSR1, MKI67, OSCAR, IGSF8, ITPRIP, ORC1, NCEH1, RPS3, CNTN1, POMT2, COL12A1, PARVA, CDH12, ASTN1, GLG1, LAMP1, MTUS1, LDHB, PLXNB2, HSPA13, PRKD3, SWT1, DYRK1A, IGSF3, LYST
